Source: Rummagene, which extracts columns of genes from supplementary tables. Genes are given as human symbols even where the study used another organism, and not in the table's order.

Genes (16): ADAR, DDX60, GBP1, IFIT1, IFIT3, IFITM1, IFITM3, IRF1, IRF2, IRF7, ISG20, MAP3K14, NOS2, OAS1, RNASEL, TRIM14
Column: v1.xml-Table_1-ISG

Paper: PMC4430848
